Paper: PMC8496016
Gene lists read by software from the paper's tables and supplementary files (Rummagene). Names were converted to human gene symbols, whatever the organism studied; row order is not kept.

Column: 13048_2021_876_MOESM1_ESM.xlsx-Sheet1-Summary_of_somatic_oncogenic_mutation_status_in_80_patients_with_epithelial_ovarian_cancer
Caption: summary of the relationships between somatic mutations and histological characteristics is described in Fig. **1**  Additional file 1. Summary of somatic oncogenic mutation status in 80 patients with epithelial ovarian cancer
Genes (20): TP53 VHL FGFR2 EZH2 AKT1 STK11 FBXW7 CTNNB1 FLT3 ERBB4 ATM APC PIK3CA SMO GNAQ CSF1R PTEN KRAS RB1 FGFR1
